Paper: PMC4214897
Source: Rummagene, which extracts columns of genes from supplementary tables. Genes are given as human symbols even where the study used another organism, and not in the table's order.

Column: v1.xml-Table_1-Unnamed_0
Genes (17): BDNF CPEB4 HMGA1 HOXC13 LINGO2 LY86 MTCH2 NFE2L3 PCSK1 PRL PTER RSPO3 TFAP2B TNKS TUB VEGFA ZNF608
